Source: Rummagene, which extracts columns of genes from supplementary tables. Genes are given as human symbols even where the study used another organism, and not in the table's order.

Genes (15): DKK1, EOMES, EVX1, FGF12, FGF8, FZD1, GATA4, GATA6, GSC, LEFTY1, MESP1, MESP2, MIXL1, NUMB, TBXT
Column: Table_3.XLSX-Sheet1-PS_genes
Caption: the identified transition genes in the lineage progression graph (25 genes in total, see **Supplementary Table S3**)  Transition genes in Bargaje et al. study (Bargaje et al., 2017) of iPSC differentiation into cardiomyocytes  Click here for additional data file

Genes (7): BMP4, HAND1, KDR, MYL4, TGFB2, TNNT2, WNT4
Column: Table_3.XLSX-Sheet1-M_genes

Paper: PMC7010602
